Paper: PMC13360129
Source: Rummagene, which extracts columns of genes from supplementary tables. Genes are given as human symbols even where the study used another organism, and not in the table's order.

Column: ADVS-9999-e76459-s001.docx-9-Table_4_Bond_Lengths_for_3g_1; ADVS-13-e76459-s001.docx-9-Table_4_Bond_Lengths_for_3g_1
Genes (9): C6 C4A C9 C3 BBS9 C7 C12orf57 C2 C5

Column: ADVS-9999-e76459-s001.docx-10-Atom; ADVS-13-e76459-s001.docx-10-Atom
Genes (6): C6 C2 BBS9 C5 C4A C12orf57

Column: ADVS-9999-e76459-s001.docx-10-Atom_1; ADVS-13-e76459-s001.docx-10-Atom_1
Genes (6): C3 C5 C6 C2 C4A C9

Column: ADVS-9999-e76459-s001.docx-10-Atom_2; ADVS-13-e76459-s001.docx-10-Atom_2
Genes (8): C6 BBS9 C4A C9 C2 C7 C12orf57 C3

Column: ADVS-9999-e76459-s001.docx-11-C; ADVS-13-e76459-s001.docx-11-C
Genes (9): C3 C4A C5 C12orf57 C6 BBS9 C9 C2 SUPT20H

Column: ADVS-9999-e76459-s001.docx-11-D; ADVS-13-e76459-s001.docx-11-D
Genes (10): C9 C6 TBL1XR1 C3 C12orf57 C5 BBS9 C4A SUPT20H NUCLEOLIN
